Source: Rummagene, which extracts columns of genes from supplementary tables. Genes are given as human symbols even where the study used another organism, and not in the table's order.

Genes (277): ACIN1 ADD1 AIFM1 AKT1 AKT2 AKT3 ANKRD13C APAF1 APC APIP APPL1 ARHGAP10 ATM AVEN BAD BAK1 BAX BBC3 BCAP31 BCL2 BCL2L1 BCL2L11 BID BIRC2 BIRC3 BMF BMX BRMS1 C1QBP CAPN1 CAPN2 CARD8 CASP1 CASP10 CASP3 CASP4 CASP5 CASP6 CASP7 CASP8 CASP9 CAV1 CD14 CDH1 CDKN2A CEACAM5 CEACAM6 CFLAR CHEK2 CHMP2A CHMP2B CHMP3 CHMP4A CHMP4B CHMP4C CHMP6 CHMP7 CHP1 CHP2 CHUK CLSPN CRYBA1 CSF2RB CTNNB1 CYCS DAPK1 DAPK2 DAPK3 DBNL DCC DFFA DFFB DIABLO DNM1L DSG1 DSG2 DSG3 DSP DYNLL1 DYNLL2 E2F1 ELANE ENDOD1 ENDOG EXOG FADD FAS FASLG FNTA GAS2 GSDMD GSDME GSN GZMB H1-0 H1-1 H1-2 H1-3 H1-4 H1-5 HMGB1 HMGB2 IKBKB IKBKG IL18 IL1A IL1B IL1R1 IL1RAP IL3 IL3RA IRAK1 IRAK2 IRAK3 IRAK4 IRF1 IRF2 ITGA5 ITGB1 KPNA1 KPNB1 LMNA LMNB1 LY96 MAGED1 MAP3K14 MAP3K7 MAPK1 MAPK3 MAPK8 MAPT MCL1 MLKL MTOR MYBBP1A MYD88 NFKB1 NFKBIA NGF NMT1 NOTCH1 NTRK1 NTRK2 OCLN OMA1 OPA1 PAK2 PDK4 PIK3CA PIK3CB PIK3CD PIK3CG PIK3R1 PIK3R2 PIK3R3 PIK3R5 PKP1 PLEC PMAIP1 PPP1R13B PPP3CA PPP3CB PPP3CC PPP3R1 PPP3R2 PRKACA PRKACB PRKACG PRKAR1A PRKAR1B PRKAR2A PRKAR2B PRKCD PRKCQ PRKX PSMA1 PSMA2 PSMA3 PSMA4 PSMA5 PSMA6 PSMA7 PSMA8 PSMB1 PSMB10 PSMB11 PSMB2 PSMB3 PSMB4 PSMB5 PSMB6 PSMB7 PSMB8 PSMB9 PSMC1 PSMC2 PSMC3 PSMC4 PSMC5 PSMC6 PSMD1 PSMD10 PSMD11 PSMD12 PSMD13 PSMD14 PSMD2 PSMD3 PSMD4 PSMD5 PSMD6 PSMD7 PSMD8 PSMD9 PSME1 PSME2 PSME3 PSME4 PSMF1 PTK2 PTRH2 RELA RIPK1 RIPK3 ROCK1 RPS27A SATB1 SEM1 SEPTIN4 SFN SIK1 SNAI2 SPTAN1 SRC STAT3 STK11 STK24 STK26 TFDP1 TFDP2 TICAM1 TICAM2 TJP1 TJP2 TLE1 TLE5 TLR3 TLR4 TNF TNFRSF10A TNFRSF10B TNFRSF10C TNFRSF10D TNFRSF1A TNFSF10 TP53 TP53BP2 TP63 TP73 TRADD TRAF2 TSC2 UACA UBA52 UBB UBC UNC5A UNC5B VIM XIAP YWHAB YWHAE YWHAG YWHAH YWHAQ YWHAZ ZNF304
Column: Table_1.xlsx-Sheet1-Gene
Caption: GSE93157 cohorts were used as datasets for immunotherapy sensitivity evaluation (37–39). Please refer to **Supplementary Table 1**  Click here for additional data file

Paper: PMC10311484
